Source: Rummagene, which extracts columns of genes from supplementary tables. Genes are given as human symbols even where the study used another organism, and not in the table's order.

Genes (7): ATP5PF, F2, F3, F5, F7, F8, F9
Column: main.nxml--Fun; main.nxml--Unnamed_0
Caption: the lower the computational complexity of the algorithm and the better the computational performance. **Table 6**  Cumulative running time of 5 algorithms in 9 benchmark functions testsF1F2F3F4F5F6F7F8F9

Paper: PMC10616340
